Paper: PMC12885916
Gene lists read by software from the paper's tables and supplementary files (Rummagene). Names were converted to human gene symbols, whatever the organism studied; row order is not kept.

Column: tcr-15-01-52-supplementary.pdf-1-id
Genes (94): SLC47A1, KCNE1, CYP27A1, VSIG2, STK33, GAS2L2, ALOX15B, CYP2F1, FCGRT, NLRC4, C1QTNF6, ANGPTL7, DNAJC5B, DPYSL2, CFAP95, LRRC36, MEP1A, RGL1, CCDC60, CHAD, CLEC10A, CAPN3, CNGA3, MUC2, RASSF4, KLHL32, ACSM5, WFDC2, KNDC1, CD74, ST3GAL6, DNASE2B, TTC16, PZP, DNAH9, KCNRG, FOLR1, HLA-DOA, TTLL10, TNS1, IL5RA, VCAN, LPXN, IRF8, IGSF6, TMEM51, SELENBP1, SPATA18, KLHL6, ADCY9, MUC16, ZMYND15, GAB3, SPAG8, C8orf34, DHFR, CHPT1, PTGDS, GLB1L2, TMEM125, BTK, HLA-DRA, HS3ST2, TMPRSS2, TTC21A, BEST4, ARRB1, DYNLT5, GMPR, SEC14L3, CH25H, LPL, FBP1, CD33, SLC25A34, TEKT3, PTPRO, CTSH, C11orf16, RENBP, CRTAM, PPM1M, KL, CCDC146, GPX3, PABPC1, CD300LF, UBE2E2, EEF1E1, RTN1, CCDC81, CAPS, MS4A14, CYP4B1
